Gene lists read by software from the paper's tables and supplementary files (Rummagene). Names were converted to human gene symbols, whatever the organism studied; row order is not kept.

Genes (653): ABCD1, ABHD15, ABLIM3, ACAA1, ACKR1, ADAM19, ADAMTS4, ADAMTSL4, ADGRG1, ADGRL1, AGTRAP, AHCYL2, ALCAM, ALDH16A1, ALDH5A1, ALX4, ANAPC7, ANGPTL7, ANK2, ANKLE2, ANO10, ANOS1, AP3M2, APBB1, APOC4, APOM, ARHGAP6, ARHGEF4, ARL6IP4, ARMCX5, ASB1, ASB10, ASPNAT, ATP2A1, ATP5MC3, ATPAF2, ATRIP, ATXN2L, AVP, AZU1, B4GALT2, B9D1, BAX, BCAS1, BEST1, BEST2, BMP8B, BRICD5, C11orf42, C2orf15, C5orf52, C6orf47, C8B, C8orf82, CALML3, CALR3, CAPN9, CAPNS1, CARD19, CARMIL3, CASKIN2, CATSPERE, CAVIN1, CBX2, CBY1, CCDC154, CCDC3, CCDC51, CCDC86, CCL23, CCN5, CCN6, CD164L2, CD200R1, CD2BP2, CD300E, CD300LD, CD63, CD7, CDA, CDC27, CDK5RAP3, CDKL3, CDKN2B, CEACAM1, CELF2, CELSR2, CENPC, CEP290, CFAP36, CFAP418, CFH, CGB2, CHDH, CHPF2, CHRAC1, CHRNA4, CHRNA7, CHST12, CIB2, CIROZ, CIT, CKAP2L, CLCN1, CLIC6, CNFN, CNIH4, CNNM3, CNOT12, CNPY2, CNST, CNTNAP1, CNTNAP5, COL21A1, COPG2, COQ9, CORIN, CREB3L1, CRIP2, CRK, CRTC1, CSDC2, CSNK1E, CTTN, CYP17A1, CYP4F8, CYSRT1, DAAM1, DAGLA, DCAF7, DCST1, DDB1, DDX10, DDX39A, DDX5, DEFB106A, DEFB106B, DEFB130A, DGCR2, DGCR6, DGKQ, DHX57, DKK1, DLEC1, DMAC2L, DNAJC9, DNMBP, DOK3, DOK7, DPYSL4, DUSP22, DYNC2H1, E2F5, EBI3, ECHDC3, EFNA3, EIF4G1, EIF6, ELAPOR1, ELAVL3, ELMOD1, ENDOV, ERGIC1, ESPN, ESRRA, EVPL, EXD1, FAAP100, FAAP24, FAM168A, FAM3A, FANCG, FBF1, FBXL3, FBXO32, FDXACB1, FETUB, FGF19, FGFRL1, FHIP1B, FIBP, FIS1, FKBP1A, FKBP1B, FLYWCH2, FN3KRP, FOXD4L4, FOXD4L5, FOXD4L6, FOXI1, FOXP2, FOXQ1, FOXR2, FTH1, FYB1, FZR1, G6PC3, GALM, GAR1, GASK1B, GDF9, GET3, GFER, GGN, GJC3, GLG1, GMPPA, GORASP1, GPR132, GPR156, GPR17, GPX3, GRHL1, GSTM1, GSTM2, GSTM4, GSX1, H3C12, H4C16, H4C8, H6PD, HAGH, HAUS1, HDAC1, HDAC11, HDDC3, HDHD5, HEMK1, HERC6, HES6, HK1, HLA-DRB3, HLA-F, HMSD, HNF4A, HNRNPUL1, HOXC13, HSD17B10, HSD17B2, HSFY2, HSPD1, IDO2, IFI35, IFT20, IGDCC4, IGSF22, IKBKE, IKZF2, IL10RB, IL1RN, IL3, INCENP, ING3, INPP5D, INPP5F, IRAK2, ITGAL, ITSN1, JRK, KATNIP, KBTBD4, KCNC2, KCNC4, KCNH5, KCNIP1, KCNQ2, KCTD17, KDELR3, KIAA0753, KIF6, KIR2DL1, KIR2DL2, KIR2DL3, KIR2DL4, KIR2DL5A, KIR2DL5B, KIR2DS1, KIR2DS2, KIR2DS3, KIR2DS4, KIR2DS5, KIR3DL1, KIR3DL2, KIR3DL3, KIR3DS1, KLF11, KLHDC8B, KLHL17, KLHL8, KLK6, KLRF2, KMT2A, KPRP, KRT83, KRTAP19-1, KRTAP19-2, KY, LAG3, LAGE3, LARP4B, LBP, LCAT, LCE5A, LENG1, LHPP, LMF2, LMX1B, LPAR5, LRCH1, LRRC25, LRRC55, LRRC7, LRRC75A, LYPD2, MACC1, MAGEA2, MAGEA6, MAPT, MARVELD3, MATN1, MAX, MBLAC1, ME3, MET, METTL1, MEX3A, MFNG, MICAL2, MICAL3, MKS1, MLST8, MMP2, MPHOSPH10, MPPED2, MPRIP, MRAS, MRGPRD, MRM2, MRPL33, MRPL38, MRPL52, MRPS34, MRS2, MS4A10, MSANTD1, MSANTD3-TMEFF1, MTCL2, MUC1, MXD3, MYCN, MYH4, MYL6, MYO15A, MYOCD, MYRIP, NDST1, NDST2, NECAB3, NECTIN2, NELFE, NELL2, NEU4, NFE2L1, NGB, NISCH, NKAIN4, NLRP6, NNAT, NOP2, NPFFR1, NPPC, NRN1L, NRP2, NSUN7, NTPCR, OBSCN, ODF2, OLFML1, OR12D3, OR4C45, OR51G1, OR5C1, ORAI3, OTOP3, P3H1, PABPN1L, PAFAH1B2, PAK4, PAPPA2, PAQR9, PARVA, PCNX3, PCSK4, PDCD1, PDCD7, PDLIM2, PFDN1, PGF, PI16, PI3, PIF1, PIGQ, PIRT, PITHD1, PLA2G4C, PLA2G7, PLCB2, PLEKHJ1, PLEKHS1, PLIN4, PNPLA3, POFUT1, POLG, PPDPF, PPIE, PPIH, PPM1F, PPP1R11, PPP2R2C, PRELID1, PRKRIP1, PRR35, PRSS48, PRY2, PSD2, PSMD9, PTPN6, PTPRH, PWWP2A, PXDN, PYCR1, QPRT, QRFP, RAB1B, RAB25, RAB34, RAB39B, RAB6A, RAB6D, RABEP2, RABL6, RAD9A, RAE1, RALGPS1, RALGPS2, RAPGEF3, RBBP8NL, RBFOX3, RBIS, RBM24, RBM4B, RCOR3, RDH11, RDH12, RDH5, RDX, RECQL4, RFX8, RIBC1, RIPPLY1, RLIG1, RNF170, RNF19B, RNF24, RPA2, RPL13A, RPL38, RPL4, RPN1, RPS10, RPS6KA4, RPUSD3, RPUSD4, RRM2, RTKN2, S1PR3, SAA1, SALL2, SAXO1, SCN9A, SCNN1D, SDHC, SDR16C5, SEC11A, SEC14L3, SEC63, SEL1L3, SEMA5B, SENP3, SERGEF, SERPINB2, SF3A1, SFXN5, SGMS1, SGSM2, SHC2, SIGLEC1, SIRPG, SLC12A6, SLC19A3, SLC25A11, SLC2A5, SLC2A8, SLC31A2, SLC39A6, SLC51B, SLC5A2, SLC68A1, SLC7A8, SLC9A8, SLX9, SMARCD3, SMOX, SMPD1, SNCG, SNX18, SOD2, SOHLH1, SOS2, SPACA1, SPATA31C1, SPATA31H1, SPDEF, SPEG, SPEN, SPMIP10, SPMIP3, SREBF1, ST6GALNAC3, STARD3, STAT5B, STK38L, STN1, STPG4, STRAP, STRN, SUCLG2, SUN1, SUPT6H, SYS1, SYT17, SYT9, TAB2, TAGLN, TAL2, TANGO2, TAPBP, TAS2R1, TAS2R41, TATDN2, TCEAL5, TCL1A, TCOF1, TESC, TEX22, TFCP2, TGFBI, THSD4, THTPA, TIMM10B, TIMP1, TKFC, TMC8, TMEFF1, TMEM101, TMEM201, TMEM239, TMEM71, TMEM89, TMEM91, TMPRSS13, TMPRSS6, TNFRSF10A, TNFRSF14, TNFRSF25, TNFSF12-TNFSF13, TNFSF13, TNNC2, TNS2, TOM1L2, TP53TG3, TP53TG3B, TP53TG3C, TP53TG3D, TP73, TPD52L3, TRAFD1, TREML2, TRIM36, TRMT112, TSFM, TSPAN11, TSPAN17, TSSC4, TTC21A, TTC38, TTC39C, TUFT1, TULP3, TYK2, TYW1B, UBA1, UBA7, UBL7, UCN3, UHRF2, UNC45A, UQCRFS1, USP50, VEGFA, VOPP1, VPS25, VPS37D, VPS4A, VWA5A, WASHC1, WDR31, WLS, WNT2B, WTIP, XDH, XPO4, YIPF3, YRDC, ZBTB14, ZBTB40, ZBTB47, ZC3HC1, ZCWPW1, ZDHHC11, ZDHHC21, ZDHHC24, ZDHHC3, ZDHHC9, ZFP2, ZNF106, ZNF207, ZNF282, ZNF285, ZNF30, ZNF324, ZNF358, ZNF432, ZNF502, ZNF577, ZNF582, ZNF605, ZNF623, ZNF641, ZNF709, ZNF772, ZNF831, ZSWIM8
Column: 13046_2016_292_MOESM1_ESM.xls-Table_1-Unnamed_1

Genes (241): ABHD1, ABI2, ACOX3, ACTB, ACTMAP, ADAM7, AFF1, ALKBH5, ANKRD54, APEX1, APOA2, ARMC2, ASGR2, ATF7, ATM, AUH, BBS10, BBS2, BDKRB2, BTN3A1, C11orf68, C16orf95, C17orf58, C1QTNF2, C3orf52, CACNA1S, CALU, CASD1, CATSPER4, CCDC142, CCDC38, CCDC54, CCL13, CENPS-CORT, CERK, CHAD, CIAO2A, CIMIP2B, CLEC18A, CLEC18C, CLEC1B, CMTM7, COL9A3, COX18, CPEB3, CST6, CSTPP1, CT45A5, CT45A6, CWC27, DALRD3, DBF4, DDX19B, DDX23, DEF8, DENND2B, DET1, DEUP1, DKK4, DNAJC25-GNG10, DNHD1, DST, EIF1AD, EMILIN3, EPB41, EPHA8, EPHB4, EPHX1, ERF, ERLIN1, EXOSC1, FABP3, FAM110D, FAM135A, FBXL4, FOXG1, GATA5, GATA6, GBP5, GEMIN2, GGNBP2, GIPR, GLTP, GM2A, GNG10, GOLM2, GON4L, GPSM1, GRIA3, GSE1, GYPC, H1-10, HOXA3, HOXB1, IL20RA, IL37, IQGAP2, IWS1, JAML, JMJD8, KANK3, KAZALD1, KCNQ5, KCTD13, KNTC1, KRT74, LAMC1, LDLRAD1, LILRA5, LIPA, LMAN2L, LVRN, LYSMD4, MAD2L1, MAGOHB, MBNL3, MDH2, MED8, MID1, MINAR1, MINDY4, MMD2, MRNIP, MRPL24, MYRF, NDUFB4, NIN, NKX2-3, NOSIP, NPSR1, NXF2, NXF2B, OR10A5, OR11H4, OR11L1, OR52B4, OR9I1, PALMD, PATE4, PDZD11, PEX11A, PHETA2, PKLR, PLEKHA7, PLEKHH2, PODXL, POLR1E, POMK, POU6F1, PPT1, PPTC7, PTAFR, PTRH2, RAD51C, RAX2, RBBP8, RBP4, RCN3, RGS5, RMDN3, RNASEL, RPA3, RPL11, RPL39L, RPS23, RPS24, RPS28, RPS4X, RUSC2, S100A13, SAMD12, SAP30L, SCARF2, SEBOX, SELENOT, SEPTIN3, SF3B5, SH3GL1, SHISAL2A, SIGLEC15, SLC10A6, SLC13A5, SLC30A8, SLC30A9, SLC35E2B, SLC35H1, SLC36A3, SMIM11, SNPH, SNRPD3, SNRPF, SNX18, SPAG11B, SPATA31A5, SPATA31A7, SPECC1, SQSTM1, ST6GALNAC3, ST6GALNAC5, STAM, STEAP2, SYTL2, SYTL3, TAF10, TBC1D3, TBC1D3C, TBC1D3F, TBC1D3H, TCP11X2, TEFM, TESMIN, THNSL1, THOC3, TIA1, TLR10, TMCC2, TMEM102, TMEM179, TMEM203, TMEM212, TMEM214, TMEM217, TMTC4, TNNI3, TPGS2, TTPAL, TUBB4B, TYRO3, UBXN4, USP13, VAMP2, VASN, VPS72, VWA5B1, WWP2, XCR1, XPR1, ZCCHC14, ZNF672, ZP3, ZSWIM9
Column: 13046_2016_292_MOESM1_ESM.xls-Table_2-Unnamed_1

Paper: PMC4722718
